Paper: PMC9301903
Gene lists read by software from the paper's tables and supplementary files (Rummagene). Names were converted to human gene symbols, whatever the organism studied; row order is not kept.

Column: mmc1.docx-1-Protein_name
Caption: Multimedia component 1
Genes (11): ASPH ATP1B1 GBA1 GNS GRN LAMB1 LAMP1 MRC2 MYORG NCSTN PTK7
